Paper: PMC10122835
Gene lists read by software from the paper's tables and supplementary files (Rummagene). Names were converted to human gene symbols, whatever the organism studied; row order is not kept.

Column: v1.xml-Table_1-Gene
Genes (8): CACNA1C CACNA2D1 CALM1 CALM2 CALM3 CASQ2 RYR2 TRDN
